Gene lists read by software from the paper's tables and supplementary files (Rummagene). Names were converted to human gene symbols, whatever the organism studied; row order is not kept.

Genes (1914): PPIAL4G, ADAP1, CCNE1, LMNA, HOPX, TONSL, MAP1S, ALOX5AP, BCL3, GNB2, FAM241B, SRPX2, ITGB2, SGPP2, BRIX1, GAD1, GAGE4, FUNDC1, PRR13, TMEM51, PFKP, AATF, ABCF2, LSM10, SYTL3, RPS6KA1, BOLA3, STK17A, PKN1, TMC5, POLD1, SLC2A6, PSMD14, CDC6, CHCHD2, AUNIP, ZNF213, ENAH, PRR7, PSRC1, LDAF1, S100A4, TSPAN15, NRIP3, YKT6, ASF1B, PPFIA4, RAP1GAP, UAP1L1, EPHX3, TMEM163, GAGE12D, RUNX1, OGFRL1, MTA2, IL2RA, RAD54L, ITPA, GNB1, FKBP10, CENPO, ACTG1, BSG, STAB1, SIGLEC10, YPEL4, TLE3, GPD2, HSPA4, SELENON, GALNS, COL22A1, CCL26, COPG1, BRMS1, PEDS1, ADAM12, FOXJ1, MSC, TBC1D10B, NPL, NPTX1, OSBPL7, NKX2-8, COPS9, CD80, FCGR1A, STX1A, PSMB9, MAPK3, PRDX1, LIMCH1, SLC2A1, RRP36, PLXDC1, GGA2, SPECC1, UNC13D, CENPA, OAZ1, PTMA, CYREN, TUBA4A, ADGRE5, GNB3, MRPL28, SNRPG, DRC1, GIPR, CORO6, PHKG2, GYS1, PYCR2, AKR1B1, PPP1R35, SLC6A3, ARHGAP1, CTRL, KIF4A, LSM4, TIMM50, ITGAM, MMP10, TTYH3, LMTK3, NDUFA8, PCLAF, RAD51, GFPT2, SPACA6, WDR1, CTSA, SEL1L3, NOP10, CCDC124, LBHD1, KIF3C, PWWP2B, DLGAP4, MAST2, CD24, ARMC9, CLCNKA, RAB35, HSPB8, HCAR3, SOCS1, COXFA4L2, PDLIM4, MACC1, SYNGR3, NME2, TBCB, ATP1B3, MITF, FBH1, DPH2, NPAS1, PITX2, KCND2, ZNF860, PHC2, LEPROTL1, RENBP, GPR84, CORO7, DGKG, ABCB9, KMT5A, BCAS4, PPP1R9B, MLST8, NME1, GYG1, RNASE2, RECQL4, MIIP, FAM234A, CTHRC1, SLC1A5, PKP3, AP1M2, CHMP4B, FDCSP, STX4, B4GALNT1, MUC13, GPR137B, ACOT7, PACS1, TIMM17B, RAB5IF, CHMP3, JAK3, MCEMP1, MTFP1, ZNF580, ECEL1, ANO4, ARHGEF2, LRRC23, CLSTN1, EVC2, HMGA1, ISL2, DPYSL4, B3GNT3, LIMK2, HDDC2, GINS3, RABL6, TNIP2, CATSPER1, TYRO3, NME4, EFNA5, STC2, DNAJC18, TANGO2, BLOC1S4, RRAGD, ASNS, CYBC1, CACNB1, CHST4, IST1, REEP4, PUSL1, DIRAS2, PPP1R14D, LAPTM5, HOMER3, XPO6, OBP2A, MDK, COX4I1, DBN1, TNFSF13B, GTF3C6, MAMSTR, SPINK13, ACOT9, MLLT3, CLIC3, NANOS3, CLIC6, RAN, EPO, NOL12, TSSC4, DDN, ACD, PIM3, CAPZA1, ACAN, DKKL1, EBI3, YBX1, IL2RG, ARNT2, TCOF1, ACYP1, TRAPPC1, DBNDD2, IL18, MAF1, SFT2D1, ZDHHC13, IER3, MAPKAPK2, GPBAR1, GRIN1, ASPHD1, RFC2, SAP30, PSENEN, R3HDM4, ASAH1, PRNP, GLA, SAGE1, FABP5, LARP4B, DPF1, CENPH, TNFRSF8, HRAS, PRR19, LITAF, RNASE1, BNIP1, UQCRB, SCAMP3, NCS1, PPP2R3A, FAM81A, GALNT7, TTC39A, RABIF, CARD9, EGLN3, CDK16, GRN, MRPS34, PLXNA3, SH3BP1, SOAT1, POLR2H, CCR3, LPCAT4, TNFSF12-TNFSF13, RHBDL2, GIPC1, SCN1B, WNT4, OBSCN, CHRDL2, ZP3, TOR4A, PSMC3IP, WDR77, HTR3A, ZBTB17, TMCO4, MRPL9, LGALS1, INAVA, ZNF576, STAC3, RHOG, PHB1, NTRK1, GNPDA1, KY, UQCRH, ELOC, ASCL2, UNC13A, CARD19, PPT1, YWHAB, COX7B, CD300LB, ATOSB, PHLDB1, RAC1, FBLIM1, CD101, C2CD4A, TFF1, TMEM120B, RELL1, KIF22, ACP3, ARPC2, TPI1, GJC2, MED8, RIPK2, PPME1, ATG4D, KCTD5, STK11IP, GPX8, MAP2K2, CCDC136, TRIM6, CHPF2, TRAPPC3, BIRC7, SNRPF, TPGS2, PPP2R2C, METTL1, ZC2HC1A, SARNP, TBXAS1, AACS, KCNF1, TIPE2, EPDR1, PGD, ACTR1A, RCC1, FTSJ1, FAM81B, GGCT, EPS15L1, BATF, TAF6, DNAJC5, TMEM165, ATAD3A, SYNC, HCFC1R1, ARMCX6, NKX3-2, ANKS3, TMEM91, SYT13, PKM, DGKZ, WDR4, KCNK3, AIF1, SNRPB, CERS1, NOC4L, MATK, DRAM1, KIF2C, DNER, UMODL1, CD70, DAGLA, PLEKHB2, SPINDOC, AGR2, SPATC1L, ALPI, HLA-A, PSMG3, VSIG1, UBE2E2, HSPE1, ASPHD2, KRT18, FERMT3, PLAUR, SH2D2A, FAM131C, NOP58, VPS18, PLK3, DOK1, IQCE, PPAN, TYROBP, TUBB4B, YARS1, ATP1A3, PSCA, SH2B2, PYCARD, PAQR4, CD300LF, EMP3, DCAF13, LY96, B3GNT9, CCT2, PDZD11, FA2H, CFD, NOMO3, EEF2KMT, PES1, MIEN1, DRC10, CNOT3, OTULINL, ZNF205, EIF4A1, ARHGDIB, SPATS2, CAPN10, ATP6V1H, CDSN, MTCL2, EGFL6, ZNF593, SRSF12, NFAM1, MED10, CCDC9, DDIT3, NABP2, FZD2, THAP3, URM1, AREG, E2F2, HCK, MRC2, PFDN4, CALCR, PTP4A2, UBALD2, UBE2S, PRMT2, CILP2, POP1, IKBKE, TMEM92, FAM219A, DTYMK, FGF11, CCNB1, ABI3, CYC1, KCNN4, HIGD2A, ARF3, TAGLN2, SEMA4D, FUCA2, ATP5F1E, RPS2, KLHDC8A, NUP43, KTI12, LRP8, CLCN7, CCDC28B, PLEKHO1, ZNF668, CIMAP3, RUMY2, CLIC1, HK3, IRF3, NFATC1, S100P, JPT1, SLC35E4, LOXL3, LGALS3BP, CSTB, PTGFRN, POLE4, ADAP2, GFUS, SELPLG, S100A6, SNN, CTLA4, SLC7A1, MMP12, FBRS, TMEM201, P2RX4, SMIM20, BEST3, MRPL17, GPI, XRCC4, GAP43, NTS, PPP1R14C, PTTG1, EPN3, TXNDC17, MFSD2B, WDR62, HSF1, RASGEF1A, DYNLL1, ARHGAP39, PIMREG, DCTN2, HLA-DQB2, CC2D1B, TEDC1, CHAF1B, UBE2T, STXBP2, MMP7, SLC52A1, BLOC1S3, OXTR, RIPOR1, DYNC1LI1, TRIM46, ARHGDIA, SLC39A1, BMAL2, CCDC127, KRT17, DUOX2, SLC7A8, TMED3, TPBG, GRK6, DDOST, TMEM86A, PLTP, RAC2, KIAA0930, PRELID3A, APEX2, SSR2, SPOCD1, UTF1, LRRC25, CARMIL1, BUD31, RAB33A, STARD3NL, SSNA1, PSME3IP1, GNG5, CRYAB, MAP1LC3B, VWA5A, S100A11, LRP10, DRC11, GIT1, ARPC1B, VGF, ZNF296, RBCK1, PAQR5, G6PD, PHETA1, HTRA3, PPP1R15A, PLP2, RELT, ELAPOR1, ARPC3, PPIA, GNL2, KCNK6, RABEP2, S100A9, ICAM1, TRIM11, CAPG, ITGAV, TNFAIP8, MYBPC3, PLEKHG2, ILF2, TUBA1C, GPNMB, LILRB3, RHOF, HLA-DPB1, ATG7, MICOS10, CDC25B, SLC7A7, RHPN1, SLC38A5, PAX8, CCNB2, CDH17, MAPK12, ABHD12, CD177, NTNG2, TBX19, FMNL2, CDR2L, DPP3, KISS1R, TMEM40, TSEN34, KLHL29, TK1, ITGAX, SOX11, POF1B, SLC75A1, SRSF9, EXOSC9, COPE, NUP93, RNF24, TIGD5, MYL6B, DENND6B, SPSB2, CFAP300, PMAIP1, TNFRSF11A, NRSN2, P3H4, GSDMC, ELF4, RNF145, IQGAP3, CYTH2, SLC25A6, PSMB10, TIMM22, TSPO, APCDD1L, ODF2, FGF9, SMYD5, ANKRD39, PSMD7, DMAC2, HKDC1, TLDC2, NT5C, ELOB, TESC, TRAPPC2L, MTFR2, MFSD12, GALR2, SLC7A5, IMPDH1, ME1, FCGR2A, PRMT1, POLR2G, TNFRSF18, NABP1, METRNL, EPHB3, SF3A3, ANKRD13D, SMARCD3, DNASE1, DFFA, TKT, MIF, DNAJC6, SMAP1, BCAN, MFAP2, CKS1B, TUBB6, MAP7D1, BCL7C, PFDN2, MAN1B1, TPD52L2, RTL8A, TMC6, DYNC1H1, SLC4A3, TRAIP, AP4M1, SNRPD2, RAB38, HSPA6, LETM1, TNFRSF21, PRKCD, SLC35F6, EDC4, FIBCD1, NT5C3A, NCF2, TEDC2, PPP1R14B, NOL3, LHFPL2, SIPA1, CDCA8, KREMEN2, ANXA11, CA9, MRPS12, OSBPL10, NBL1, SAE1, CIAO2B, LGALS3, ADGRE2, MUC12, ATP6V0B, APOBR, AAK1, PLA2G15, S100A2, MLKL, CHST11, ATG101, SULT1C2, LPCAT1, SLC9A1, PIK3R6, MAGED4, KCNMB3, MXRA8, BICD1, RUNDC3A, CFAP184, FCGBP, TSPAN3, SEPTIN9, LSP1, AGTRAP, TOMM40, CYTH4, CREB3, CYSTM1, OTUB1, PRKD2, SMARCA4, ITGA3, KCNMB4, KCNK9, ADA, PUDP, ATP6V1E1, RBM38, E2F3, ZCCHC17, STRA6, CBR3, COA1, CDK5R2, AXIN1, GABRD, CALU, GPN2, ATXN2L, ATP13A1, VCP, RAB11FIP5, SLC7A11, TXNDC12, FOXE3, ENO2, NMB, HSPBP1, ATIC, CD300A, SELENOM, GGN, FDX2, CBX3, SPNS1, SFPQ, NKAIN1, TMEM132A, MILR1, PITX1, DRAM2, LPAR2, TIPIN, NDP, GAPDH, MARCKSL1, EIF2S2, CD1A, CCT3, DYNLT1, UBE2M, CHST12, ZSWIM4, BAG3, ZG16B, ALDH3B2, COX7A2, TPM3, WSB2, PIGS, C5AR1, PSMD8, ATAD3B, LRRC59, PPIH, CENPP, SMTNL2, SNU13, KCTD10, MAZ, ASRGL1, VASP, FCER1G, SQSTM1, CTSC, NDUFAB1, FOXL1, LCMT1, PHPT1, COX6B1, NRGN, PAXX, IFI27L2, TOX, SCNM1, MTMR2, DUSP5, FKBP1A, SYT5, HSD17B1, TENT5B, RAB31, HILPDA, NDUFAF4, KCTD17, FSCN1, TMSB10, TLCD3A, IL20RB, TRAF2, SLAMF8, B3GNT4, DDX27, EIF3CL, UBE2C, AP2S1, TRIM16, TEX19, POMP, SF3B5, PSMA7, FLYWCH2, TGFB1, TFAP2C, DAZAP1, SOX4, LLPH, BBC3, PIP4K2A, S100A13, NME3, MTHFD1L, CD58, RBPJ, TMEM54, ATP5MG, LILRB4, HLA-DMA, COL1A1, DCTPP1, ENKD1, THAP4, CCDC74A, HLA-DMB, RCC2, NHLRC4, GLIS2, NALF2, CD86, CTSV, ACO2, ETV4, MAP1LC3B2, IFNGR2, SRM, VOPP1, NHSL3, CBX2, PSMB8, ST6GALNAC4, SFN, FAM110A, MCM10, ANKRD22, SYK, ADORA3, RRAD, PFKFB4, FBXL19, FAM227A, CACYBP, PPP1CA, CLCF1, CIB2, GBGT1, BASP1, SERPINB1, PDLIM7, CKS2, RSL1D1, PLK1, RHNO1, WDR54, PHEX, IFITM2, LAT2, DMWD, GNGT2, ZNF579, CD300C, CTXN1, CCDC149, NDUFS8, DDX39A, CNTNAP1, FUS, FANCI, PELO, PDCD6, ST6GALNAC5, CRIP1, NDOR1, LUC7L, SCGB2A1, MIDN, PYGB, RELB, MMD, MYCBP, NME6, TMEM234, KLHL35, TPM2, CDCP1, SLC6A6, RAP1B, SPP1, SHC1, ARHGAP22, CORO1B, ARL2, CFAP119, GRIN2D, TPCN1, ATG9B, MED7, HES4, MED15, FOCAD, GAS7, VSIG10L, EID3, CRABP2, TNNI2, NCDN, EFNA3, NDUFB3, UBXN11, MAD2L1, SLC37A2, U2AF2, RSPH1, DTX2, SEC61G, RGS19, RALY, TAX1BP3, RGS10, MPV17, SNCG, PML, HNRNPAB, CARD11, H2AX, MPHOSPH6, ADAMTS14, RAB3IL1, YIF1B, EXOSC5, ZNF446, SLC52A2, TUBA1A, NOMO1, HES2, NCF1, LGALS9C, CFL1, EZR, ANXA2, SMCO2, E2F4, UCHL1, ZBED2, NPRL3, CIP2A, SIRT6, CREB3L1, BRI3BP, SLC4A11, USB1, LDHA, TM4SF19, RTCA, COG4, PSMA5, RBX1, ULBP1, TRIP13, SLCO4A1, MX2, SMOX, DCUN1D5, MRPS23, STX3, CHCHD3, NACC1, APRT, MICALL2, GBP2, CDT1, PSMB2, MSANTD3, LAIR1, VPS37C, SP140L, TLL2, NTM, SCRN1, CANT1, NEFH, PTHLH, AURKB, GDF1, TCN2, FUNDC2, BPIFA2, DHX34, CYP2S1, CA11, CENPW, PTGES2, BIRC5, CARD14, CCZ1, MOB3A, PSMA1, IDH3G, RFXANK, POP7, CLTB, GRAMD1A, WNT10A, PSMB4, TNFRSF10C, FAM177B, OAZ3, SMG9, C1QB, UNC45A, FXYD3, ATP5MF, PTDSS2, SLC6A15, METTL9, KNOP1, MVP, CIDEC, B3GNT7, FGD3, FAM50A, TTLL1, ACTL8, NAP1L1, CDK4, TMEM50A, MUC1, VASH2, NEIL3, GLIPR2, APOO, IER5L, GOLM1, ATG3, EPHX4, ABCG1, RHOQ, SRC, PGF, BAX, C3AR1, COMTD1, P2RY6, LGALS9, TMEM158, FHDC1, MAP1A, PGAM1, PACC1, GAGE1, SLC41A3, PTPN7, MRTO4, SZRD1, UBL4A, KCNK12, FAM90A1, PGP, CD74, MISP, MBOAT7, OSGIN2, FAAP24, TXNDC9, ITGB1BP1, YDJC, SDC3, CYCS, PLXNA1, LST1, CLEC2L, CHI3L2, ERI3, FABP3, CCDC137, RPUSD1, PLPP2, CCRL2, CD68, CATSPERZ, SFXN3, PILRA, EIF5A, PHLDA2, MCUB, CD320, COX8A, ANO9, VCF1, WIPF3, QPCT, ABCC1, MTHFD2, GRAMD1B, NUDC, TREM2, POU2F2, ABR, MACROH2A1, UBASH3B, PPP2R1A, LYPD1, ICAM4, N4BP3, TFF2, UNC119, GPD1L, POLR3K, CAPN9, TRNAU1AP, DGUOK, HAVCR2, COPZ1, GCNT3, UBE2J2, DNAJC7, DDX49, S100A3, UGT1A10, GSK3A, PAGR1, CD44, SPINK4, TSC22D4, ATP6V0D1, TMEM74B, HM13, TRIM54, CERCAM, MMP1, DDX54, INSL3, CCT7, CERS5, NAP1L4, SEMA4A, NFATC4, SMS, MCU, NOP56, ARPC4, TMEM229B, GAR1, PDGFRL, ADAT3, QTGAL, LIMK1, BZW2, CKLF, TEAD4, MED27, GPR35, WDR13, GSTP1, NPM1, GPC4, FTH1, IL15RA, CENPM, PLCD3, HAVCR1, FLNC, TARS1, CCT4, GALNT5, VTCN1, STMN1, TCN1, FZD7, DNAJB6, GDI1, IFI30, AP5Z1, NDUFS5, SLC11A1, PLIN3, NDRG3, RRP12, CD248, RHOC, XPNPEP1, CLIP2, EEF1E1, LYL1, NCKAP5L, LAMTOR5, H2AZ1, PPIAL4C, NEU1, TINAG, TACC3, LRP12, PLAU, SAPCD2, SLC22A15, EMC8, TIMMDC1, BAK1, NOP16, SERPINB6, NR0B1, TMEM141, BCAR1, CBFB, CORO1C, DRP2, IL21R, FOXD1, AKAP8L, TESK1, DNAJB13, VAV1, PDE4A, SYNGR2, SLITRK4, ADPRS, SLC6A8, ATP5MC2, ADAM28, ALPP, IL18BP, TRPV2, NANS, TMEM121B, ZDHHC7, RNASEK, PHF19, F3, ALYREF, EIF4EBP1, CKAP4, TOMM34, PSMC4, RUSC1, AKR1C3, FKBP4, RBM19, TSPAN4, BCAT1, BCL2A1, COMMD9, MRPL52, PIGU, VMO1, PTPRO, GPR132, TFAP2E, FABP6, WNK2, SLC61A1, COL9A2, SMARCD1, SCG2, IL27RA, CDCA2, RBM45, PDCL3, STK39, FAXC, CPXM1, LAMTOR1, PRELID1, TUBA1B, DYNLRB1, FBN2, MMP9, THOC6, VDAC1, HAPLN3, SCIN, P3H1, ODC1, RNH1, TNNT1, ZFPL1, STIP1, PDZD7, PIP, COX5A, GTPBP4, CHMP1A, PAEP, GAL3ST4, PLEKHM2, ARHGAP4, OPA3, ARHGEF16, CMTM7, CDH15, YBX3, C1QC, PTPN6, CDCA5, CAP1, EVA1B, PERM1, SPHK1, STRN4, ORC1, BRSK1, RGS1, NAGK, EFHD2, TMPRSS13, FXYD5, TNFSF9, OSM, NTMT1, PSORS1C1, CDC45, KDELR1, TCIRG1, YARS2, PRRX2, ATP6V0E1, KPNA2, ATP6V1F, SERTAD3, RAB10, ETV6, TRIM28, SLC25A39, TELO2, BATF3, ALDH3B1, PLEKHO2, ADAM8, HOXC6, CALB2, AMD1, CLTA, POP4, YWHAZ, TRPM2, CCT6A, TEAD2, RGS2, ARHGAP17, MPZL1, AKT1S1, KXD1, SUPT5H, SLC43A2, RIMBP3, SLC4A2, MCRS1, DLL3, MVB12A, CS, TMEM243, RNASE6, FMNL1, PGK1, UCK2, PPP6R1, FXYD2, TNFRSF4, BABAM2, ORAI2, UTP4, HSPA12A, SKA1, GLIS1, RAB32, RDH13, ADRM1, NIPSNAP2, SHCBP1, RNF19B, DNM1, MMP14, RUBCNL, ENO1, SHKBP1, BCAT2, HCAR2, ACTB, DOK2, DYNC2I2, PGLS, ADGRB2, FOXK2, TMPRSS7, PRXL2B, HDAC7, KIFC3, RAB6B, CDKN2D, VPS4A, ITGB8, SF3B4, GPSM3, COLGALT1, MYLK2, MCOLN2, ABCB5, NUDT1, PDK3, SVBP, CIZ1, DENND2D, EFTUD2, IGLON5, CCND3, GLG1, CDC20, ATP6V0C, TMEM44, DAB2, MDFI, BEST1, EMILIN2, NIBAN2, PRAF2, PKMYT1, CDC42, HVCN1, MNMIP1, SLC38A1, PSMD13, PMM2, RABAC1, PFN1, CCDC74B, ZYX, HPSE, HRK, PRR14, DHDH, RUVBL1, TSR3, VLDLR, HK2, RNF7, PCED1B, SH3BGRL3, COX7C, CCDC88B, PNKP, CEP131, TRPC3, BLVRA, TRAFD1, AMPD3, SPIRE1, SLCO5A1, ALOX5, FAAP20, DOK3, CCR10, GPC2, MYPOP, LENG9, CEP89, RHBDF2, RTL8C, PNCK, YWHAH, TMEM164, NCAPG, KCNQ1, NR1H2, NOVA1, WNT10B, PPP5C, TAP1, NXPH4, GAGE12J, CAPNS1, TUBG1, KLK1, MRPL47, CNFN, CCNJL, EIPR1, TREM1, MAGED4B, NUTF2, APLP1, PLB1, PPP4C, ZBTB45, LRFN4, BCL11A, PIP5K1C, GULP1, TOMM5, POLR3D, TUBB3, G6PC3, ZDHHC24, GPRIN1, BOLA2, MYBL2, GMIP, ASPNAT, RBM17, CSF1R, TRIP10, ITPR3, CARD16, EGF, MAFG, AGRN, DTNBP1, VEGFB, HMGXB3, HID1, RASA3, TIMP1, WARS1, ADGRF4, WASF2, EME1, PSMD2, PKIA, CD2BP2, ISG20, IL15, EIF3B, POLR2L, CACNA1G, SLC25A3, CSF3R, GTF3C1, ASAP1, STX6, PAM16, DHX37, RIT1, JPT2, ADAM15, GFER, POC5, BHLHE41, KHDRBS1, PPP1R18, TFE3, PFDN1, RAB42, KHDC1, MEAK7, EIF3K, TRADD, SPI1, MYL4, BACE2, LIF, SNRPA, MANF, TRAPPC4, LPAR5, GNA15, COL16A1, PDCD2, OLFML2B, SNRPA1, SCPEP1, TALDO1, PKIB, SLC44A4, USH1C, ATP5MC3, PTP4A3, EFNB1, TCAF2, PDRG1, CEP55, YEATS2, PLAC1, FSTL4, NECAP2, ARL14, LSM8, PAFAH1B3, CHRNA5, LMNB2, DENND3, HDAC1, OSCAR, PCNX2, TLCD5, RUVBL2, TPM4, PARVG, RGS20, TSLIG1, IL4I1, STX18, TRIM47, KLF16, UPP1, SELENOW, SLC25A19, LYPLA2, CPNE7, SLC39A10, RASAL1, RHOT2, SLC10A3, ANXA5, ARPC5L, KARS1, TM4SF1, B3GNT8, TAF10, MAPRE1, PRPH, POSTN, IL17D, RNASET2, SNPH, ETV5, P3H3, TNFAIP6, MRGBP, SLC16A3, LAGE3, PSMD9, NFKBIE, SGSH, C1QA, ORC6, MICAL1, RALA, PDE6B, CD63, NXT1, GALNT12, SMPD2, MAP3K6, EPS8L3, CLEC5A, EMG1, RIN1, SYCE1L, B9D2, CYRIB, SV2A, CAPZB, TWF2, STK32C, SPA17, UQCC3, FCHO1, DUOXA2, TRAF7, INTS8, CCT5, SLC7A6, EIF3I, SLC35F2, NCF4, TLR7, CCNQ, RRAS, UBE2L3, ATP5MC1, POPDC3, VDAC2, NUP62, RHOV, SPATA12, SPC25, JOSD2, PNMA1, SLC37A1, NFE2L3, RAVER1, KNDC1, LHFPL5, FHL3, LY86, ANO10, PARN, HAGHL, LAMP5, RCOR2, FAP, CD151, CXCL5, FLYWCH1, SLC66A1, PA2G4, PNPLA1, DPCD, CMTM3, PBX4, CSF2RA, CORO1A, CASP4, TRNP1, GLRX3, UTP11, B3GAT3, SPRR3, DBNL, DCTN5, EDA, CFAP45, CYBB, LEFTY1, LAMTOR4, KRT79, SH2D5, NRM, CALHM6, SEC61A1, PPM1G, CCNF, MEIS3, CCDC32, PRPF31, CISD1, ATP13A2, FLOT2, PTPRE, AURKA, ATRAID, FUT7, KCTD1, HSBP1, UCP2, CRYBB1, MYL6, NFKB2, COL11A1, DPM2, CCDC43, FIBP, CACNB3, PTGES, NRG2, ARL11, SPINT1, PTGS1, ZNF469, AMZ2, TMEM156, MARCKS, RNFT2, COTL1, PKD1L2, RAB20, UBE2Z, CIAPIN1, UQCRHL, RNPS1, HSH2D, DUSP4, TPRN, FOXF2, IFT52, GNAZ, DDA1, CTDNEP1, UBE2I, HCST, ISY1, FLOT1, GLTP, RUMY4, NQO1, COMMD8, TMEM147, MAPK13, DLX4, ATP1A1, SOWAHD, ZNF385A, H3C4, SIGLEC9, CAVIN3, TSEN54, CCDC22, DHRS13, SERPINH1, CDCA3, NCBP2, TRAF5, INO80E, RILPL1, MPP3, EPS8L1, SNRPD1, PIP4P2, CYBA, ADGRB1, EIF5AL1, MBOAT4, OLA1, KLC2, IL17B, TMEM11, MED22, FHOD1, ELOVL1, MINDY4, RPP25, JMJD6
Column: aging-14-204010-s005.xlsx-ALDOA_correlated_molecules-Supplementary_Table_4_Genes_correlated_to_ALDOA_and_FBP1_expression_of_LIHC_in_the_TCGA_PanCancer_Atlas_dataset

Genes (1240): PRR5L, CKAP2, G6PD, SHC1, SLC39A1, YEATS2, PROCA1, NUAK2, PGC, TYRO3, WAC, FAM217B, GTPBP2, DLX6, CST1, HSP90AB1, ATP7A, DVL3, RTL10, BTN2A1, RNF214, ANKRD27, MRPS23, ZBTB40, PLK1, TRIM28, ZNF239, RAP1GAP2, HAUS5, TCOF1, BRIX1, TDG, VPS54, NCAPD3, LPCAT1, CDCA5, ERCC6L, TMEM65, PRR12, SUPT7L, NOL11, FAM171A2, GTPBP4, HOMER3, UBE2Q1, PLEKHB2, FBXL19, KIN, CEP295, NAP1L1, KMT5C, PIP4K2B, CDK5R2, HNRNPA0, GOLGA7B, ARHGAP1, CDK2, SGO1, ZNF280C, CEMIP2, MYBL2, TMEM67, PLAGL2, IGDCC3, ENC1, UTP4, ZNF74, EFNA4, ZNF318, TROAP, PIGS, ZNF124, RAB35, U2AF2, PARD6G, NCAPG, SH3GL3, FUBP1, DYNC1H1, IST1, NPEPPS, DNAJB13, FXR1, RUFY2, ZNF692, ATIC, DDX52, GPR119, IQCE, DDX55, TMEM109, CENPF, CASKIN1, NFAT5, THUMPD2, CENPE, SF3A2, FIGNL1, SSRP1, DNAH14, ARHGAP11A, STK17A, GPATCH4, COIL, INPP5J, ASAP1, TOPBP1, MATR3, P3H4, CDK6, USP36, MATN3, PTHLH, UBTF, ACTL6A, CEP41, ATP9A, RNMT, RAPGEFL1, KDM1B, RBM12, PRR19, ATF1, KANSL2, PNCK, TGS1, HAUS3, KMT5A, ZNF581, AKAP8, UBFD1, ARHGEF2, DQX1, TRIM17, EXO1, ZFP64, PPEF1, JARID2, RPGRIP1L, NUP62, IARS1, PTPRG, CHAF1B, AACS, ATAT1, MTMR2, ZNF142, DEPDC1B, TULP3, STX1A, TTF2, PRRC2A, INTS4, ZNF282, IPO4, NUP210, STXBP4, ZBTB34, ZNF821, PCLAF, SLC75A1, KIF2C, RBM14, MPP3, TUBA1B, TRIM11, ADORA2B, RACGAP1, PIP4P2, CASC3, ANAPC1, ARID4B, BZW2, ZNF516, ZNHIT6, CBX6, CYTH2, EIF3D, BTF3L4, FERMT1, UTP20, CDCA4, LBR, PRR11, UBE2I, PPRC1, PRMT1, KNTC1, ACACA, DLEU7, FANCE, WDSUB1, ADRA2C, CTTN, MED17, BAZ2A, SRRM3, ZMIZ2, GGA2, PHF21A, GPR107, CHTOP, TMEM185B, NUDT17, MDK, BRCA1, RAD21, MAPKAPK5, HMGN4, NUP37, DHX9, ERCC3, HTR1D, UBR5, RBMS1, ILF3, ZDHHC7, TAF8, MPV17, DLX2, CRYBG2, TP53BP1, ZBTB45, TFAP4, KDM2B, SLC7A11, RFX6, SCRIB, KIF5A, CYRIB, LZTS2, ARL4A, NPM3, POLD1, BUB1B, MTR, CPSF6, THOC2, NONO, APCDD1, PRAME, POLR1G, CDON, ZBTB12, MED24, MED20, GTF3C2, RBM34, NT5DC2, TSPAN5, PRP4K, WDR62, NCOA5, VRK2, FAM168B, NFXL1, SLC61A1, NRF1, ARHGAP12, AXIN2, DTNBP1, ANP32E, HPS4, MYADML2, RAD51AP1, SLC6A9, GTSE1, INPPL1, STIP1, SLC35B2, SMCR8, ZNF213, HMGXB3, GON4L, SLC36A1, RAI1, SMARCC1, BAK1, NFRKB, FANCD2, CHORDC1, CNOT11, TMEM44, SFR1, USP21, MSH5, B4GALNT3, CASP2, UXS1, ZBTB2, LIX1, TPR, TSR1, RNF4, CLSTN1, CBX2, PITX1, SH2B2, SMARCAL1, TRAIP, ZNRF3, SLC26A11, KIAA1549, WASHC2C, AGO2, E2F5, ARMC9, KDM3B, UIMC1, POLDIP3, MTA3, MAFG, BCOR, NUP107, TLCD5, PLXNA3, SNRPB, ENTREP3, CHD7, MTHFD1L, TATDN2, MORC2, TRIM45, CWC22, MID1IP1, TCTN2, ASPM, CENPL, ABL2, RHBDF2, CENPI, CENPM, TCF3, DBN1, YAP1, VPS35, BCL9L, DENND5A, TMCC1, THADA, BEND3, ARHGAP26, KDM1A, FANCF, DARS1, DROSHA, DNASE1, EFCAB7, LASP1, NKAIN1, NSF, PPP2R2C, ZBTB41, EPHB2, NAA40, CHEK1, TAF6, EME1, FAM219B, TBC1D22B, UCN2, TEAD3, CCAR1, TRIM67, VASP, CACYBP, FHDC1, ANLN, TIGD1, NCAPH, DKC1, RBM15B, FBXO46, POLQ, CEP164, NOP56, VPS26A, TET3, SAMD1, CSTF2, PIGC, SANBR, MAD2L1, DBF4, SOCS5, MNMIP1, DENND4B, ENO2, BLTP3A, CBFB, PPP1R9B, CEP250, RIT1, PRMT3, EDC4, ILF2, HNRNPR, INTS8, DCTN1, EEF1E1, TRIM54, SKA1, PYGB, BIRC5, MMP1, FOXJ1, MASTL, ADNP2, PCGF2, RNF44, CCR3, KHDC4, RCN2, U2SURP, S100PBP, ETV4, IGF2BP1, KIF23, USP3, PABPC3, STK25, CYP26B1, CKAP5, MTFR2, TARBP1, CBX3, MTCL2, ACLY, BMPR1A, NELFA, CORO1C, VPS72, CKAP2L, MTMR3, SLC7A6OS, HCFC1, CSNK1G1, ENAH, CLIP2, MRGBP, GGPS1, RBM19, HEATR1, SUPT16H, PFKFB4, POP1, LARP4B, TTLL4, ALDOA, ATF6B, KHSRP, ZNF8, NCDN, SLC7A6, TMEM51, RBMX, NKPD1, DDX42, ATXN2L, EPS8L3, KCTD7, DOCK7, SAPCD2, UNC119B, HSDL1, NVL, HDAC4, GGA3, ABCC5, AGPS, CENPK, SETDB1, ZNF286A, CEP55, MMP10, FAM117B, KIF11, SLC6A14, ATAD5, PPHLN1, MFSD2B, FOXM1, BMP4, ARID2, USP46, FMN2, TICRR, SMOX, TOX3, RAB42, SRC, SNX27, CSNK2A3, CDCA3, TONSL, NUDCD1, CNOT3, CA9, RNF216, JRKL, KHDRBS1, CEP170, DENR, TRIM16, SMARCA4, HNRNPUL1, UGGT1, KBTBD2, SYNGR1, RNF144A, ADNP, ZNF687, CCNF, GTF3C3, PRMT2, RRP15, CIP2A, EWSR1, NIF3L1, PHACTR1, NUP205, ARL6IP6, MTCH1, XPO6, WASHC5, NCOA6, NUP133, CLSPN, PKNOX1, NAT10, SPINDOC, NELFE, STAU2, ZNF143, TBC1D3, SIX4, MYBBP1A, RUNDC1, DUSP12, SART3, PHIP, FAM193A, MYRF, DNMT3B, GMPS, MED28, KDM5B, NUP93, SYNRG, CANT1, HSPA14, SPP1, PUS7, ZC3H11A, DCAF7, AGBL5, DTL, RGL2, TMEM52B, YY1AP1, MMP12, ENOPH1, ATXN7L3B, SSB, ABRAXAS1, SEC23B, TAF1D, AFG2A, ASPNAT, CLK2, PBX2, CCDC97, LHFPL2, MARCKSL1, ZSCAN2, HS3ST5, RUMY1, PARP1, GPATCH2, IPO7, NRP1, SMARCB1, NUP188, DDR1, DMBX1, COG2, SUCO, KSR1, COG1, ZNF84, CIZ1, CEP89, PRRC2C, GPRIN1, BIK, QPCT, FMNL2, JRK, CACNB4, KIF18A, DKKL1, MCM8, CBL, ZCCHC12, SMG5, ORC6, SHCBP1, WASF2, RAB3GAP1, KIF14, CDC45, METTL6, RPIA, CAMSAP2, SMARCD1, ZNF343, CCT3, MEX3A, UBAP2, NSD2, POU2AF3, SERPINB1, XPOT, UBQLN4, VIRMA, ZNF92, LMNB2, HNRNPU, HNRNPA1L2, RALY, SOCS7, FRAS1, XRCC6, SLC4A11, BRD9, MRTFA, GAGE12D, KIF4A, PRR14L, BMF, TLCD3A, ECT2, DAGLA, ZNF623, GYG1, EHMT2, FAM53B, RAD54L, ADAM9, ZSCAN30, SOX12, SASS6, GAL3ST1, UCK2, MDC1, DYNC1I2, SMARCE1, PI4KB, HGS, TRIM59, FAM3B, OLIG3, DNAJC10, LGR5, NCSTN, MINK1, SPATS2, B4GALT3, DNMT3A, EDARADD, MYEF2, SPATA17, NKX3-2, RGS9BP, KIF15, SETD1A, ARHGAP39, MAP3K8, GDF1, NCBP2, CCDC86, TSC1, CSNK1E, SVBP, INCENP, SMNDC1, FAAP24, RCC2, DIAPH3, CS, VGLL4, AP4M1, CUEDC1, DHX57, RNF24, SOX4, MLLT6, ZNF775, MCM2, RUMY2, HNRNPA2B1, TRIM65, ZMYND8, IBSP, USP14, OR12D2, PPP1R2, METTL3, SLC6A8, MGME1, KIF5B, RALA, TLK2, GCM1, NAA25, COPS7B, ZNF71, NSD1, CCT2, SUPT5H, STRIP1, SRPK1, TRIM71, CDC123, KIF20A, PRKAA2, ORC1, ZHX2, POLR2B, SMC3, TSEN2, PGS1, SMG8, TNFRSF21, SNRNP200, XRCC2, CSE1L, PIAS1, RHNO1, SMURF2, DUSP22, PIMREG, WDR37, TOP2A, TNRC18, EFTUD2, LRRC1, LAMC1, MAPK1, STK39, KCTD2, NUP160, STX6, GMIP, PTBP1, GDF11, SRARP, ZNF384, CBFA2T2, TAF1A, WIF1, SHLD1, TTLL1, ETV5, BRD7, CDT1, DYNC1I1, CSPP1, MAU2, POLA1, VPS37C, KAT2A, CENPO, DNM1, TTC27, PKM, NFE2L3, XPNPEP1, TWNK, GPSM2, SIX2, XRN2, DLG5, DLX4, MCRS1, NLE1, SCMH1, DBF4B, PDCL, GPD2, MSH2, ZNF7, CCDC34, PHF20, HNRNPM, NHLH2, LIG3, RIOK1, CALM3, DHX37, XYLT2, KPNA2, FBRS, YWHAZ, FAM131A, ARID3A, NCAPD2, USP39, KIF20B, CDCA7, ARHGEF11, CTSV, HILPDA, PARD3, ZMYM3, SF3B3, PTBP3, GRPEL2, YTHDF1, MAP3K1, DSCC1, CEP95, PABPC4, RNF220, RCOR2, LIN9, NFYA, PDE7A, RHOBTB1, CD2AP, RNF2, ISG20L2, RFWD3, DCP1A, TUBB, BMS1, ZFP69B, TUFT1, E2F4, NEK11, TNPO1, ZNF461, WDR75, PACC1, PPP1CC, ABCC1, GINS1, HDAC11, FAM163A, MNT, ARHGEF39, QSER1, HMGA1, MSL1, SLC41A3, PHF19, POGK, XXYLT1, ZNF385A, ODAM, CEP131, ZNF766, DNAJC14, CCDC137, SPDL1, EIF2D, CA5B, CDCA2, DDX23, PRPF40A, DNAAF5, HPDL, NBEAL2, MED12, DPF2, STK3, CSNK2A1, LOC728743, SMPD4, HHIPL2, WDR35, GRK3, MCM4, ROR1, XPO5, TBX4, PTPN12, SF3B4, DLX1, SUPT20H, RERE, ZNF605, INTS3, ZNF283, PKMYT1, RCOR3, ANKLE2, WDR12, SLC52A2, ASXL1, SSR1, MED22, ATP6V1C1, MZT1, SOX9, ANKS3, CAD, H2AX, KDM3A, CIMAP3, ZSWIM5, ATXN7L2, FANCI, DDX1, SPC25, SUMO2, STIL, TESMIN, PHF1, EIF4ENIF1, SUV39H2, DCAF16, FNBP1L, CYP2W1, PNMA1, CSNK1D, GMEB1, HIF1AN, DVL2, POLR3C, IGF2BP2, MTF2, STK36, TMC2, FAM220A, LARP1, CERS5, UBE2C, HNRNPL, GIP, JPT2, ACIN1, CCNB1, MELK, GNPAT, DBNDD2, ZNF526, FOXK1, CDK5R1, SAFB2, RPRM, ATXN2, TCF20, UBA2, PLEKHA8, JADE2, MAML1, TOMM20, FAM53C, MMS19, HNRNPA3, CCNB2, CENPA, UBE2T, LEF1, CDCA8, R3HDM1, ATXN7L3, GTF2IRD1, SERPINI1, MYO19, ANKS1A, RBM12B, FOXRED2, GEMIN5, SLC39A10, PRKCD, SLC39A6, SLC29A4, WWC3, TMEM201, GCNT3, AP2B1, POLG2, H2AZ1, CCNA2, TKT, NAE1, HOXC13, ZNF710, KIF2A, SACS, MTBP, MOB3A, DHX15, SLC7A1, GIT1, HSF2, CHD4, SLC2A1, SH3BP5L, SAE1, IFNGR2, POGZ, CDK1, DDX11, LRP8, ANAPC7, CCDC6, SGSH, VCF1, PRC1, PYGO2, NUCLEOLIN, TMEM237, ZFC3H1, PYCR1, ROBO1, KDM5C, ASAP2, HSF2BP, CALHM3, WDHD1, SMAD3, DYNC2LI1, PRKDC, EIF3E, CDYL, ZNF432, ATP1B3, LDB1, RAD54B, SGO2, TPD52L2, ZNF207, UBE2O, TPM3, AEBP2, TEDDM1, ZNF514, AGAP1, MYLIP, STARD3NL, BAMBI, USP54, UBE2Z, RUMY4, PPP4R1, NDRG3, MED25, ARF3, HASPIN, E2F3, CCDC93, ASIC1, EDC3, ACVR1, NEK2, RNPS1, EZH2, TCERG1, ZNF765, CCDC40, BLOC1S3, IPO9, GATAD2B, NHSL3, FAM222B, TPX2, HJURP, PKN1, CDK4, LIMK1, KPNB1, MSI2, ZBED8, SFSWAP, SFPQ, CWC27, CDK16, DSTYK, ACBD3, SCRN1, KDELR1, PEA15, CCT5, RPS6KC1, RRP12, TMEM132A, ASB1, NUF2, PHF12, ASNS, PSME3, E2F6, TRMT6, KCTD10, STK35, CYREN, FHL3, TMEM69, BCL9, METAP1, FIP1L1, ADORA1, GCN1, DDX46, RYK, HECTD2, ZNF550, DESI2, PPM1G, KIFC1, TTK, PPFIA4, HNRNPDL, PSMC3IP, PARPBP, CDC20, OSBP2, SPEF1, PLK4, PIAS3, HEATR6, TEX19, ATP13A2, ZNF703, HNRNPA1, EP400, MCM10, ZNF273, ZNF646, SOX11, ZNF740, LRRC36, CCT6A, DLGAP5, ITGA2, PRIM2, IKBKE, GNPDA1, ZNF587, CNOT6, PROSER3, TRIB2, HDAC2, BORA, SLC1A5, ANKRD11, PPAT, CKAP4, NRBP1, GPC2, AP3B1, RIC8A, SAP130, NUP43, TACC3, TRAF5, ZBED4, NUP155, UBAP2L, MAPRE1, KANSL1, ANKRD52, MKI67, PRDM4, ELK4, DDN, PSRC1, KIAA0753, TJAP1, STRN4, ZNF473, USH1C, CCDC138, AAK1, TES, NPC1, PFAS, DLL3, CLIC1, MRE11, MMD, RNF145, NPM1, SRCAP, DRAM1, PLXNA1, TEAD2, SLF2, PAXIP1, RAN, ANKFN1, DRP2, VEZF1, CHTF18, NSMAF, VLDLR, DLX3, TRIP13, CENPH, KIF18B, ABCC10, MARCKS, SNRPN, MCM6, ZNF234, ANKRD40, PAFAH1B3, TNFRSF19, CBX1, CRAMP1, CHKA, SRRT, LUC7L3, SMYD5, AURKB, USP22, PTK2, MIER2, DHX34, TNFRSF9, BUB1, SENP1, GOLGA3, RPA1, MCM3, LEMD2, SMYD2, PTPN23, SINHCAF, EPRS1, MED15, MPZL1, GORASP2, RAD51, EIF2S3, SKA3, TSN
Column: aging-14-204010-s005.xlsx-FBP1_correlated_molecules-Supplementary_Table_4

Genes (334): PLEKHB2, GNPDA1, KPNA2, WASF2, ABCC1, SAE1, TACC3, SHC1, KHDRBS1, LRP8, CDCA8, CCT2, GDF1, CCNB1, RNPS1, AP4M1, UBE2I, YWHAZ, E2F4, STK39, TKT, ATP1B3, CCR3, MED22, MYBL2, SGSH, ATXN2L, CNOT3, EEF1E1, PPFIA4, CIMAP3, SLC75A1, PKM, DBN1, ARHGEF2, PRR19, H2AZ1, SRC, FHL3, SKA1, NUP43, TRIM28, LPCAT1, NUP62, TEX19, XPNPEP1, DYNC1H1, HMGXB3, CDCA5, RAN, PYGB, CCT3, ENAH, SPP1, CEP131, CBFB, PSRC1, MMP12, TNFRSF21, RAD54L, DHX37, RCOR2, NOP56, SLC7A11, MTHFD1L, CANT1, TONSL, SNRPB, PIP4P2, DRAM1, PPM1G, QPCT, ARHGAP1, ENO2, CERS5, PNCK, CCT5, TMEM51, YEATS2, NCDN, IKBKE, MAD2L1, MPP3, GAGE12D, WDR62, EPS8L3, MNMIP1, STK17A, RUMY2, SFPQ, FBRS, EDC4, ZDHHC7, UTP4, ETV4, TRIP13, RIT1, MMD, MTCL2, PHF19, EME1, STARD3NL, DNAJB13, KCTD10, RAD51, SMYD5, BRIX1, UBE2T, SMOX, ASAP1, SMARCA4, CACYBP, CDC45, CIP2A, CLIC1, CENPM, ARF3, CIZ1, PFKFB4, CDCA3, MAFG, AURKB, POP1, E2F3, MARCKS, GPD2, ATIC, DHX34, CEP89, TTLL1, GIT1, ZBTB45, SERPINB1, VASP, GGA2, CENPO, P3H4, MTMR2, UCK2, DLL3, GPRIN1, SLC7A1, FAAP24, VCF1, SVBP, LMNB2, STRN4, MPZL1, PITX1, NCBP2, CDC20, SLC52A2, NDRG3, UBE2Z, KIF4A, SCRN1, CHAF1B, ILF2, PSMC3IP, TRAF5, LHFPL2, SLC39A1, GYG1, NUP93, SLC4A11, TMEM132A, CBX3, SPINDOC, IST1, TYRO3, RUMY4, ORC6, PPP2R2C, PKN1, FMNL2, TAF6, BIRC5, SAPCD2, TRIM11, RAB42, STX1A, CENPH, CCT6A, ARHGAP39, AACS, STX6, MPV17, JPT2, DRP2, MARCKSL1, TLCD3A, CYTH2, CDK5R2, DDN, FANCI, DNASE1, INTS8, PPP1R9B, CCNF, SLC1A5, XPO6, U2AF2, CENPA, CYREN, RRP12, CDCA2, CYRIB, TRIM16, AAK1, MMP1, NFE2L3, MED15, MMP10, MCRS1, FHDC1, RBM19, TMEM44, SMARCD1, ETV5, ZNF213, SLC7A6, MOB3A, TPD52L2, CKAP4, SF3B4, PIGS, PLXNA1, VPS37C, STIP1, USH1C, POLD1, PRKCD, PLK1, CDK4, BLOC1S3, SH2B2, CDT1, PCLAF, SLC2A1, SPC25, DKKL1, TMEM201, ASPNAT, MCM10, IQCE, G6PD, MDK, ORC1, FOXJ1, HOMER3, DBNDD2, HMGA1, ARMC9, BAK1, PNMA1, SLC61A1, PACC1, TRIM54, CORO1C, NKX3-2, KIF2C, CS, DNM1, NKAIN1, DAGLA, VLDLR, RNF24, PRMT1, SLC39A10, EFTUD2, TLCD5, NAP1L1, DTNBP1, RNF145, SLC6A8, HILPDA, CCDC137, SHCBP1, KDELR1, RALA, SUPT5H, CEP55, PKMYT1, ZNF385A, CA9, LARP4B, SOX4, TRAIP, MRPS23, PAFAH1B3, NPM1, GPC2, H2AX, IFNGR2, GMIP, RCC2, CLSTN1, BZW2, SPATS2, ASNS, KMT5A, PRMT2, CBX2, DLX4, RAB35, SOX11, PLXNA3, ATP13A2, NCAPG, MTFR2, UBE2C, NHSL3, TUBA1B, MAPRE1, GTPBP4, PIMREG, TEAD2, RHNO1, MRGBP, PTHLH, RALY, CDK16, CLIP2, CCNB2, LIMK1, TPM3, RHBDF2, MFSD2B, CTSV, GCNT3, FBXL19, TCOF1, SLC41A3, ANKS3
Column: aging-14-204010-s005.xlsx-Venn_Diagram-Supplementary_Table_4

Paper: PMC9037270 (part 3 of 3)
